Paper: PMC4051213
Gene lists read by software from the paper's tables and supplementary files (Rummagene). Names were converted to human gene symbols, whatever the organism studied; row order is not kept.

Column: leu2013326x6.xls-Sheet1-Table_S1_List_of_antibodies_used_in_this_study
Caption: Click here for additional data file
Genes (23): ABCG2, CD14, CD19, CD2, CD24, CD33, CD34, CD38, CD4, CD7, CD93, CEACAM6, CXCR4, GYPA, IL7R, ITGA2B, ITGA6, KDR, MME, NCAM1, PTPRC, SLAMF1, THY1
